Paper: PMC9096486
Source: Rummagene, which extracts columns of genes from supplementary tables. Genes are given as human symbols even where the study used another organism, and not in the table's order.

Column: Table_2.xlsx-Illumina-Supplementary_Data_2; Table_3.xlsx-Illumina-Unnamed_1
Caption: Click here for additional data file
Genes (177): ICOS, RALGAPB, ZBTB11, SH3BP5, RBX1, ARK2N, EEF2, SYNRG, DIP2A, HSP90B1, ANAPC4, SF3B2, SF3A2, IGL, OSTF1, MARCHF5, DYRK1A, FAM117A, CNOT2, BCL9L, PSMB2, JPT1, HNRNPA1, PPP3CB, TMEM106B, HELZ, CASP2, CYTH1, SAFB, BLTP1, TRAF1, NCR3, PGAP1, PSMB9, IL7R, RELB, PDIK1L, RAPGEF6, DNAH6, POLN, MAN1A2, STXBP4, UBE3A, DDX19B, TNFRSF1B, HNRNPC, PPP6R1, POLR3B, EZR, WASF2, DENND4A, GNAI3, MPZL3, SON, SNRPN, MACF1, CEACAM21, LDHB, IKZF3, LRCH3, SAE1, SUN2, DYRK1B, MCL1, FCHSD2, CERS5, GLCCI1, TENT2, OGA, AP2B1, PCNX1, HMOX2, RNF216, MRPS5, BTN2A1, DDX17, ARHGEF1, CAP1, TICAM1, EXOC1, KNTC1, EML2, RPTOR, GBP4, PTPN4, RSRP1, VPS45, SMIM35, SDE2, TNRC6C, ZNF7, DLG1, MSH5, DCK, ZNRF2, SMURF2, FKBP5, HNRNPUL2, CEPT1, RBL1, TMEM116, MSL1, RIPOR2, SPEN, PTPN1, LSM14A, DGCR2, ZFP91, ZMYM4, SETD2, KMT2A, TANC2, ERO1A, HDAC1, PPP1R12A, DUT, SMARCC1, PTPRC, CPD, MAML2, CRAMP1, CBLB, ALMS1, NFAT5, RSAD2, SNURF, YME1L1, GIMAP8, BTBD9, CHIC2, RNF10, ANKRD11, ARHGAP25, RPS6KA4, PHIP, UBA2, ABCA5, CERT1, TENM1, LUC7L, TRAF2, WDR82, HMGN4, SYPL1, PHF3, LRRC8C, SF1, ITM2B, HAUS3, YTHDF2, ANAPC5, FTL, TOP2B, ZNF785, ATIC, RB1, FBXO11, POLB, APOL6, ARID4B, LIG1, FNBP1, ARHGAP35, LCK, CNOT1, ZNF276, LIMS1, ZNF253, FYN, PDCD4, ABCD3, RAP1A, COPS2, TRA, GIMAP7, SOAT1, SACM1L

Column: Table_2.xlsx-PacBio-Supplementary_Data_2; Table_3.xlsx-PacBio-Supplementary_Data_3_List_of_genes_from_chimera_analysis; Table_3.xlsx-PacBio-Unnamed_1
Caption: Click here for additional data file
Genes (54): DGKE, SORL1, HELZ, SETX, STK4, CREBBP, SKAP1, PLAGL2, LRRFIP2, STAT5B, GPRIN3, NOSIP, EFCAB7, FAM120A, LUZP1, SLA, TRAK2, MIB2, IP6K2, MAP2K4, GLYCTK, CAB39, PPP3CC, PIP5K1A, UBR4, TG, KDM2A, PLEKHM2, TBCE, KIFAP3, ACTR3C, DNAJA3, ZNF277, YIF1B, PPP3R1, SLC39A10, PTP4A2, DCAKD, PDIK1L, RPLP2, CDC42SE2, TNRC6B, PPP2R5C, NFAT5, BIRC5, GNB1, JMJD1C, TMEM94, PAK1, TCP11L2, RABEPK, PHF20L1, SLC44A2, PDE3B

Column: Table_3.xlsx-Illumina-Supplementary_Data_3_List_of_genes_from_chimera_analysis
Caption: Click here for additional data file
Genes (176): MAML2, EZR, TANC2, CNOT1, RPS6KA4, ARHGAP25, GBP4, ARID4B, TMEM106B, KNTC1, GNAI3, PPP1R12A, MARCHF5, PPP3CB, BTBD9, DCK, MRPS5, POLB, TRAF2, ARK2N, FCHSD2, SPEN, TMEM116, PTPN4, OSTF1, SMURF2, ICOS, CERS5, RSAD2, SAFB, IKZF3, POLR3B, DENND4A, VPS45, LRRC8C, GIMAP8, FAM117A, CPD, CASP2, ZNF253, RSRP1, RPTOR, ANAPC4, SDE2, FTL, OGA, LRCH3, SNURF, HNRNPUL2, CEPT1, PTPRC, MAN1A2, GLCCI1, CERT1, EML2, TICAM1, LUC7L, BLTP1, MPZL3, CRAMP1, SACM1L, SYPL1, NFAT5, DLG1, HAUS3, WASF2, ABCD3, COPS2, AP2B1, DIP2A, ARHGEF1, ABCA5, WDR82, ATIC, DYRK1A, HMGN4, YME1L1, PSMB2, STXBP4, PHIP, RAP1A, PHF3, FYN, CYTH1, DDX17, SUN2, ARHGAP35, HMOX2, MSL1, ANKRD11, POLN, HELZ, FNBP1, PCNX1, ITM2B, LIMS1, UBA2, NCR3, SAE1, HSP90B1, TNFRSF1B, PTPN1, EXOC1, MCL1, DYRK1B, PDCD4, PPP6R1, TRAF1, PSMB9, ZNF7, HNRNPA1, FKBP5, ALMS1, SYNRG, LIG1, CBLB, RNF216, SOAT1, IL7R, ZNF785, RBL1, RAPGEF6, ZMYM4, CHIC2, CAP1, CNOT2, PGAP1, BTN2A1, RALGAPB, SF3A2, TNRC6C, PDIK1L, SNRPN, FBXO11, JPT1, TRA, HDAC1, IGL, DUT, SMIM35, EEF2, LSM14A, LDHB, DDX19B, SF3B2, SH3BP5, ZNRF2, RBX1, TENM1, RB1, SMARCC1, SON, ANAPC5, APOL6, RNF10, KMT2A, RIPOR2, UBE3A, YTHDF2, ERO1A, SETD2, BCL9L, CEACAM21, ZBTB11, RELB, ZNF276, GIMAP7, HNRNPC, ZFP91, MSH5, MACF1, LCK, SF1, DNAH6, TOP2B, DGCR2
